Source: Rummagene, which extracts columns of genes from supplementary tables. Genes are given as human symbols even where the study used another organism, and not in the table's order.

Genes (6): CD8A CD274 CD86 CXCR5 KLRG1 PTPRC
Column: 41593_2025_2064_MOESM4_ESM.xlsx-SpectralFlow_Matrix-Title

Genes (5): PDCD1 SELL CCR4 PTPRC ITGAE
Column: 41593_2025_2064_MOESM4_ESM.xlsx-SpectralFlow_Matrix-Data

Paper: PMC12586139
